Paper: PMC13772633
Gene lists read by software from the paper's tables and supplementary files (Rummagene). Names were converted to human gene symbols, whatever the organism studied; row order is not kept.

Column: EPH-9999-0-s001.docx-0-Gene_Name
Genes (470): KMT2A, CA12, AQP9, RPS6KA5, PLK1, CDK6, GSK3B, CCNB1, CALM2, PLA2G1B, PIM2, FEN1, CA5B, PTAFR, ADRA2A, APAF1, FABP3, CLCN3, CALM3, TNFRSF10B, SLCO1B3, ADORA2A, MAP2K6, ADORA3, MAPK6, WRN, CAMKK2, MAPK8, DAPK3, NEU2, EHMT2, NEK6, CHRM3, POLB, MAP4K5, TFE3, FYN, NUAK1, ATXN2, HTR2B, AMY1A, CYP2J2, PDE5A, MGAM, FGFR2, ALOX12, CASP1, DUSP3, CYP2E1, ESRRA, HSP90AB1, CDKL1, ESR1, SP1, CTRB1, PIN1, MBNL1, CYP1B1, MAPT, TACR1, PDGFRB, PREP, SNCA, CCR5, CHRNB2, HBB, HIF1AN, PTPN11, AR, CA9, AKR1B10, AKR1B1, CTRC, OPRK1, PBRM1, KCNK2, CYP1A1, SLC28A3, UGT1A8, SMPD1, CALCR, CDK2, TP53, STK26, CBR3, CAMK2D, CA5A, PSEN1, CA2, HTR6, ABCC1, SLCO1B1, STK25, MMP12, KCNH2, LYN, CDK1, ABCG2, HSD11B1, MPG, TERT, OPRM1, AVPR1A, SLC6A3, POLH, KCNMA1, GSR, OXSR1, CYP2C8, CSNK2A1, APEX1, GLP1R, TOP2A, ERBB2, CA14, SLC16A3, TBXAS1, HPGD, USP1, CDC25A, CHRM5, UGT1A1, PTH1R, GPR35, ALOX15, FGR, INSR, ATM, ADRB2, TDP1, FASN, MAPKAPK5, KDM4E, MAPK13, HTR2C, KDR, CYP3A4, TNIK, CAMK4, PIK3R1, NR1H4, FLT1, CNR2, ESR2, TTR, BRCA1, HMGCR, CSNK1G3, KAT2A, DNM1, NR3C1, CA13, HTR2A, AURKB, PLA2G7, GUSB, FABP2, DRD4, CAMK2B, LPCAT2, CA4, QPCT, MGLL, PPP3CA, ALOX15B, PTPN7, CA6, ADRB3, VIPR1, BACE1, AGTR2, RAPGEF4, SLC2A2, F2, SMN1, PLG, ALDH3A2, CTDSP1, SMAD3, CALM1, CHRNB4, THPO, CHEK2, PKM, CYP2C19, FGF22, NFKB1, MAPK3, CHRM2, SRC, VRK1, SOD1, HRH1, HRH2, ADRA2C, PARP1, SLC2A1, NET1, ERG, SLC5A2, NPSR1, RORC, PLAU, PLEC, CFTR, AXL, RXRA, CSNK1G1, CDK5, OPRD1, HSD17B2, ATAD5, ABL1, PIK3CA, PLK4, PGR, FECH, POLL, TSG101, LMNA, SLC5A1, NOX4, MAPKAPK2, POLK, PRKACA, DPP4, TOP2B, PAK6, NPY1R, GLA, CA1, PPARD, GLO1, HIF1A, UGT1A9, RCVRN, CAMK1D, SLC23A1, BCL2L1, MAOB, ALOX5AP, ABCB11, IGF1R, TNKS2, FGFR1, VRK2, DRD3, CAMK2G, ALPL, EPHX2, PTPRS, AVPR2, SIRT1, CAMK1G, CAMK2A, CHEK1, KCNK9, POLI, GAA, MAP2K2, PON1, TACR2, CYP2B6, EGFR, MTOR, ADRA1D, BRAF, PMP22, IDH1, RPS6KA1, MAOA, FABP4, RECQL, CLK1, CCR4, BCHE, MAPK11, ABCC4, MYOC, LPCAT1, THRB, CASP7, CSK, CCKAR, CCNB2, CASP6, ALPG, VRK3, DRD1, ABCC2, GMNN, PRKCA, CYBB, HTT, CHRM1, CLK3, EDNRA, L3MBTL1, MMP1, CNR1, RPS6KA3, PDPK1, STK4, PTGS2, ANTXR2, SORD, SGK1, ACHE, GLS, SLC37A4, CYP2A6, UGT1A10, CAT, YES1, ALPI, CXCR1, CYP2D6, SLC6A2, SLCO2B1, MPHOSPH8, BDKRB2, HSD17B10, TSHR, CHRM4, TLR2, RACGAP1, BCL2, HSF1, PDK1, HSPB1, STK17A, GALK1, CYP1A2, HTR1A, MC5R, RAPGEF3, ADRA2B, MC3R, ALDH1A1, FABP5, ADRB1, MAPK9, CES1, HMBS, PIM1, ARHGEF1, MMP3, USP2, ABCB1, MPO, UGT1A4, HRH3, CGA, ELAVL3, TNKS, ARSA, PIM3, TOP1, SLC6A4, ABCC3, GNAS, MMP9, XDH, CXCR2, CA7, HSD17B1, PTPN1, LY96, CSNK2A2, DRD2, GBA1, CYP2C9, PTK2, AKT1, HTR3A, PIK3CG, NPY2R, SIRT5, STAT3, TARDBP, FLT3, ALK, SIGMAR1, EZH2, STK16, MAP2K1, KIT, RNASE1, IDO1, AHR, RET, BLM, MC4R, DAPK1, RAB9A, HNF4A, CD38, CISD1, ELANE, RAN, RGS4, MAP3K5, NR0B1, PTPRC, PBK, PTGS1, UGT1A6, PTPN2, HSPA5, PPARA, ALOX5, CBR1, ELAVL1, PRKAA2, CYP19A1, NFE2L2, ADORA1, UGT2B15, CCR2, MAPK1, MET, STK10, FKBP1A, ROCK2, CSNK1G2, UGT1A3, SYK, MMP2, MAPK12, XIAP, MAPK14, STAT6, PAK5, JAK1, ALB, CES2, NEK2, PTPRCAP, SLK, P2RY12, CASP9, PPARG, PTPN6, CLK2, TYR, BAZ2B, VDR, RIOK2, PAK4, UHRF1, CTSG, CBX1, DMPK, CACNA1C, NPC1, APP, PKN1, CDK4, KDM4A, CYSLTR1, CXCL8, CDC25B, DYRK1A, CDK16, RPS6KB1, STK38, CA3, MMP13, PYGL, LCK

Column: EPH-9999-0-s001.docx-1-Gene_Name
Genes (374): ATR, PREP, CAMK1D, EHMT2, FABP3, SMN1, CALM3, CDK1, CYP2C9, FGFR1, LMNA, MPO, IGF1R, CA2, UGT1A9, PTGS2, BAZ2B, KMT2A, CD38, CALM1, CYP19A1, CSNK2A1, NUAK1, PDE5A, CHRNA7, GFER, EPHX2, ABL1, ATM, MET, PTPRS, CA14, AXL, LPCAT1, CXCR1, MAP3K5, PIM1, MPHOSPH8, HIF1A, GLA, PYGL, GSR, AHR, MAP2K1, CBR3, PDPK1, NPSR1, PAK4, ARSA, FGFR2, CYP1A1, ELAVL1, RACGAP1, ALDH1A1, PAK6, NOX4, NEK6, CYP2D6, HSPA5, CBX1, FEN1, HMGCR, PRKAA2, XDH, BCL2, CYP3A4, G6PD, LCK, TEK, VRK2, PTPN2, ALOX12, DRD1, GPR35, CDK6, PLA2G1B, DAPK3, SMPD1, BRAF, APOBEC3G, RET, CBR1, ESRRA, STK10, JAK1, MMP2, ABCC2, MAPK9, SLC2A2, ADORA3, MMP9, MAPK13, MMP12, NR1H2, SLCO1B3, YES1, NFKB1, TOP2A, CYP2E1, TERT, GNAS, STK17A, HSD17B10, PLG, TSHR, HIF1AN, STK25, TOP1, APEX1, PRKDC, CA6, SLCO1B1, ABCB11, RECQL, MAP2K2, CLK1, NEU2, SLC5A7, CTSB, CLK2, BCHE, CDK4, DMPK, POLB, HPGD, HDAC6, GMNN, CHEK2, PIK3CA, PTK2, ANTXR2, CDK16, AURKB, ABCB1, THRA, GBA1, LY96, CHEK1, LTF, UGT1A6, ABCC3, CNR2, RAPGEF4, ESR1, HDAC1, HSD11B1, CA12, ADORA2B, SLCO2B1, RAPGEF3, TNF, PIN1, CAMK1G, MAPK11, NR1H3, TYR, CA9, VDR, HTR1A, SULT1B1, DPP4, PTPN1, MAOB, PAK5, HSD17B1, CASP7, PLK1, MPG, GAA, BACE1, TK1, PPARG, RCVRN, MAP2K6, ABCC4, XIAP, CASP6, RPS6KA3, AKR1B10, CCR5, CA5B, CALM2, NR3C1, IDO1, CYP1B1, HDAC2, NR1H4, MIF, KIT, PRKACA, EGFR, CAMK2A, CCR4, TRPA1, STK4, CCNB2, CISD1, THRB, SMAD3, FABP2, ATXN2, PAICS, ALK, KDM4A, CTDSP1, STK16, DNM1, MAPT, BRCA1, ELANE, CAMK2D, TNIK, IDO2, UGT1A4, UGT1A10, CAPN1, PPARA, PPARD, RXRA, FABP4, CA1, MAPK6, SORD, SP1, CASP1, CYP2J2, ALOX5, MAPKAPK5, GLP1R, TOP2B, SLC2A1, STK38, PLK4, KDM4E, SYK, ERBB2, CYP1A2, STK26, OPRK1, KDR, AMY1A, PTPRCAP, PON1, KAT2A, RXFP1, PBK, FFAR4, WRN, CA3, ERG, F2, NPC1, VRK3, TLR2, ALOX15, HSP90AB1, ABCC1, NEK2, ALOX15B, CXCL8, CA7, FKBP1A, L3MBTL1, FFAR1, ATAD5, MBNL1, MAPK3, UGT1A8, KCNH2, RPS6KA5, RXFP2, NFE2L2, MAPKAPK2, CYP2C19, CDKL1, MMP1, CSNK1G1, TDP1, SULT1A1, POLI, HNF4A, KCNMA1, ABCG2, IL2, DAPK1, MAOA, CSNK1G3, RIOK2, HBB, PLAU, PDK1, CYP2C8, OXSR1, CTRC, FLT3, MMP3, FABP5, MAPK1, POLL, HSD17B2, DRD4, MAPK14, CDK2, GSK3B, ACHE, GUSB, CSNK1G2, CLK3, LPCAT2, GALK1, CA5A, HTT, MAPK12, HSP90AA1, CAT, ELAVL3, CTRB1, CAMKK2, AR, HDAC8, RGS4, PIK3CG, MMP13, CDK5, USP1, PIM2, GPR84, PKN1, SLK, SOD1, POLK, SGK1, CA4, VRK1, BLM, PIK3R1, AVPR1B, TP53, STAT1, UGT1A1, AVPR2, CNR1, STAT3, UGT2B15, GLO1, UGT1A3, CCNB1, RORC, TTR, POLH, CAMK2G, PTH1R, AKT1, APP, HSPB1, USP2, SERPINA7, CAMK4, RPS6KB1, PTGS1, PLA2G2A, PRKCA, STAT6, IDH1, RAB9A, MAPK8, CAMK2B, TARDBP, PMP22, HSF1, SRC, GLS, AKR1B1, PIM3
